Paper: PMC2241622
Gene lists read by software from the paper's tables and supplementary files (Rummagene). Names were converted to human gene symbols, whatever the organism studied; row order is not kept.

Column: 1471-2091-8-21.nxml--Mutated_codon
Caption: acids previously identified in other members of the M1 family (For review, see in [**3**)  Activity of the wild type and mutant enzymesCACCATTATGCCTTCGAGGAAGCGCAAGATCAGGAC
Genes (8): CAT, GAA, GCG, GLS, GLYAT, GUCY2C, TAT, TSHZ1
